Paper: PMC4410939
Gene lists read by software from the paper's tables and supplementary files (Rummagene). Names were converted to human gene symbols, whatever the organism studied; row order is not kept.

Column: pone.0125171.s001.xlsx-Foglio1-ID
Caption: complete list of 507 differentially expressed genes according to DAVID analysis is provided in **S1 Table**  List of miR-27a predicted differentially expressed genes that were included by DAVID analysis in statistically significant functional categories.(XLSX)  Click here for additional data file
Genes (140): ABL1 ADRB2 AGGF1 ANAPC7 APC AR ATF1 ATRX BACH1 BBX BCL7A BDP1 BPTF BRWD1 BUD31 CABLES2 CAND1 CECR2 CEP135 CGRRF1 CHD7 CHD9 CLASP1 CLASP2 CLOCK CNOT1 COPS2 CRK CROCC CSDC2 CUL5 CYLD DBF4B DDX17 DMTF1 EML4 EXOSC1 EYA4 FIZ1 FOXO1 FOXP2 FUBP3 GATA6 H2AZ1 HDAC9 HIP1 HMGA2 HSBP1 ID4 JMJD1C KMT2A LIN28B MBD1 MBD2 MBTD1 MEF2A MEIS2 MIER2 MIER3 MSC NCOA1 NCOA3 NCOA5 NFAT5 NFX1 NIPBL NKX3-1 NPAT NR4A1 NRG1 PABPC1 PABPN1 PATZ1 PAX3 PBRM1 PHB1 PHF20 PNRC2 PPARA PPARGC1A PPP1R13L PPP3CA PPP6C RABGAP1 RARA RBBP4 RNF141 RSF1 RUVBL2 SAP30L SCAF11 SF3B1 SFSWAP SMAD1 SMARCD1 SNRPE SNUPN SOX7 SRRM2 SRSF11 SRSF4 SS18 SYNCRIP TACC1 TAF4 TAF9 TBL1XR1 TBX19 TEAD1 TENT4B TRERF1 TSC22D2 TSEN54 TSPYL1 TYW1 TYW3 UBE2D1 UBE2N UTP11 UTP14A WTAP ZBTB35 ZBTB44 ZEB1 ZNF148 ZNF160 ZNF254 ZNF286A ZNF341 ZNF366 ZNF397 ZNF493 ZNF510 ZNF549 ZNF559 ZNF574 ZNF678 ZNF680 ZNF709 ZNF738
